Paper: PMC4785012
Source: Rummagene, which extracts columns of genes from supplementary tables. Genes are given as human symbols even where the study used another organism, and not in the table's order.

Column: mmr-13-03-2570.nxml--Cytokine
Caption: levels of cytokines in ADM and DDBDM were compared. The results are indicated in **Table IV**  Expression values of the cytokines with significant differences between ADM and DDBDMIL-1 R9DecorinHVEMCD11bIL-10IL-12 p70MCP-1IL-3IFN-γMMP-14IL-12 p40/p70TGF-β1TNF-αIL-6IL-5IL-17IL-2 R γIL-9MMP-9
Genes (10): CCL2 IL10 IL17A IL3 IL5 IL6 IL9 MMP14 MMP9 TNFRSF14
